Source: Rummagene, which extracts columns of genes from supplementary tables. Genes are given as human symbols even where the study used another organism, and not in the table's order.

Genes (13): ACBD5, ADNP, CDH6, CREBRF, CYSLTR1, DNAJC16, FBXO11, HIPK3, JAG1, KAT6A, PAG1, PJA2, RAD21
Column: fimmu-09-02631.nxml--Protein_symbol
Caption: 7. Among the 66, 15 proteins (ACBD5, ADNP, CD97, CDH6, CREBRF, CYSLTR1, DNAJC16, FBXO11, HIPK**3**)  Immune-related functions of proteins upregulated due to downregulation of miR-21-5pACBD5ADNPCD97CDH6CREBRFCYSLTR1DNAJC16FBXO11HIPK3JAG1KAT6APAG1PJA2RAD21

Genes (14): ACBD5, ADNP, CDH6, CREBRF, CYSLTR1, DNAJC16, FBXO11, HIPK3, JAG1, KAT6A, PAG1, PJA2, RAD21, SATB1
Column: Table_5.XLSX-miR-21-5p-TGFBR2
Caption: immune response processes governed by 42 DEmiRNAs (18 upregulated and 24 downregulated) (Tables S4, **S5**)  Total immune response genes governed by various downregulated miRNAs  Click here for additional data file

Genes (14): ARID4A, BCL6, GLI2, HNRNPC, IRF4, JAG2, LRRC17, LYN, NFATC2, PIK3CD, PPARGC1B, PPP3CB, PRDM1, SATB1
Column: Table_5.XLSX-miR-30-ABL1

Genes (5): ARID4A, MSH6, PPARGC1B, PRDM16, ZEB1
Column: Table_5.XLSX-miR-139-FOXP1

Genes (11): ARID4A, ATP11C, FOXP1, GLI2, PRDM1, PRDM16, PREX1, PRKCA, SOCS5, TUBB, ZEB1
Column: Table_5.XLSX-miR-200-ZBTB16

Genes (16): AP1G1, BMX, CR1, CYP26B1, DLG1, JAG2, NFATC2, P2RX7, PPARGC1B, PRDM16, SHH, SPINK5, SWAP70, TSC1, ZFPM1, ZMIZ1
Column: Table_5.XLSX-miR-210-TGFBR2

Genes (19): AP1G1, APLF, ATP7A, CR2, HNRNPC, ITK, LIG4, NOD2, P2RX7, POU4F1, PPP3CB, PRDM16, RFTN1, SATB1, SHH, SOCS5, SYK, TUBB, ZEB1
Column: Table_5.XLSX-miR-378-AP3D1

Genes (21): APLF, CARD11, CR1, CYLD, CYP26B1, DROSHA, GNAS, HNRNPC, IL18R1, ITPKB, JAG1, LRIF1, NFATC2, POU4F1, PPARGC1B, PRDM16, PRKCA, STAT5B, TUBB, ZAP70, ZBTB46
Column: Table_5.XLSX-miR-452-TGFBR2

Genes (25): AP1G1, ATP11C, ATP7A, C6, C7, CR1, CYLD, CYP26B1, DLG1, FOXP1, IL18R1, JAG2, JAK3, LILRB1, LRIF1, P2RX7, POU4F1, PRDM1, PRDM16, PTPRC, SHH, SOCS5, SYK, ZAP70, ZBTB1
Column: Table_5.XLSX-miR-664-ZBTB16

Genes (9): CTLA4, FOXP1, IL18R1, NFATC2, SATB1, SHH, SOCS5, STAT5B, TSC1
Column: Table_5.XLSX-miR-677-ATP7A

Genes (6): ABL1, ADAM8, CYLD, CYP26B1, IRF4, TGFBR2
Column: Table_5.XLSX-miR-1291-AP3D1

Genes (37): AP1G1, APLF, ARID4A, ATP7A, AXL, C3, C7, CLSTN1, CR1, CYLD, CYP26B1, DUSP10, EXO1, FOXP1, GNL1, IRF4, JAG1, JAK3, LHCGR, LRIF1, LRRC17, LYN, MSH6, NFATC2, P2RX7, POU4F1, PPARGC1B, PRDM1, PREX1, PRKCQ, PTPRC, SHH, SYK, TSC1, ZAP70, ZBTB16, ZEB1
Column: Table_5.XLSX-miR-2284-TGFBR2

Genes (7): ATP7A, CLSTN1, CR1, CYLD, CYP26B1, DUSP10, ZBTB16
Column: Table_5.XLSX-miR-2284-TGFBR2_1

Genes (8): ABL1, ATP7A, CTLA4, DROSHA, FOXP1, SATB1, SOCS5, STAT5B
Column: Table_5.XLSX-miR-2484-TGFBR2

Genes (7): DUSP10, FANCD2, FOXP1, ITK, PIK3CD, PRDM1, ZBTB16
Column: Table_5.XLSX-miR-6119-TGFBR2

Genes (10): CYLD, FOXP1, NFATC2, POU4F1, SATB1, SOCS5, TSC1, ZBTB16, ZBTB7B, ZEB1
Column: Table_4.XLSX-miR-130-TGFBR2
Caption: significant immune response processes governed by 42 DEmiRNAs (18 upregulated and 24 downregulated) (Tables **S4**)  Total immune response genes governed by various upregulated miRNAs  Click here for additional data file

Genes (9): ACIN1, CYP26B1, DLG1, FOXP1, MSH6, PPARGC1B, PRDM16, PREX1, ZBTB46
Column: Table_4.XLSX-mirR-142-TGFBR2

Genes (26): AP1G1, C3, CTNNBIP1, CYLD, DOCK2, ESRRA, GLI2, GNL1, GPR68, HLA-A, HNRNPC, IL18R1, JAK3, NFATC2, P2RX7, PIK3CD, POU4F1, PREX1, PRKCA, RORC, SHH, STAT5B, TSC1, ZBTB7B, ZEB1, ZMIZ1
Column: Table_4.XLSX-miR-484-TGFBR2

Genes (17): AP1G1, C3, CTNNBIP1, DLG1, FOXP1, LILRB1, LYN, MSH6, PIK3CD, POU4F1, PRKCQ, RORC, SHH, STAT5B, TSC1, ZBTB16, ZMIZ1
Column: Table_4.XLSX-miR-574-TGFBR2

Genes (32): ABL1, ADAM8, BMX, CTNNBIP1, CYP26B1, DLG1, DUSP10, FOXP1, GLI2, GNAS, GNL1, GZMB, HLA-A, IRF4, ITK, ITPKB, JAK3, LYN, NFATC2, P2RX7, POU4F1, PPARGC1B, PRDM1, PRDM16, PREX1, RORC, SYK, ZBTB16, ZBTB46, ZEB1, ZFPM1, ZMIZ1
Column: Table_4.XLSX-miR-664-TGFBR2

Genes (8): ATP7A, CLSTN1, CTLA4, CYP26B1, FOXP1, IRF4, PTPRC, TSC1
Column: Table_4.XLSX-miR-769-TGFBR2

Genes (9): AP1G1, APLF, CR1, CTLA4, GNL1, P2RX7, PIK3CD, POU4F1, PRDM16
Column: Table_4.XLSX-miR-1246-CLSTN1

Genes (14): AP1G1, CYLD, ESRRA, FOXP1, GPR68, NFATC2, PIK3CD, PRDM16, PRKCA, STAT5B, SWAP70, SYK, TSC1, ZBTB46
Column: Table_4.XLSX-miR-1281-ZBTB16

Genes (30): AP1G1, APLF, ARID4A, ATP11C, ATP7A, C6, C7, DROSHA, FANCD2, FOXP1, GNL1, IL18R1, LIG4, LRIF1, LYN, MSH6, NFATC2, PPARGC1B, PRDM16, PRKCQ, SATB1, SOCS5, SPINK5, SWAP70, SYK, TJP2, TUBB, ZBTB16, ZEB1, ZMIZ1
Column: Table_4.XLSX-miR-2311-TGFBR2

Genes (11): ATP7A, CLSTN1, CTLA4, CYLD, DROSHA, DUSP10, FOXP1, IL18R1, ITK, JAG2, ZBTB16
Column: Table_4.XLSX-miR-2358-TGFBR2

Genes (21): ATP11C, DOCK2, DUSP10, EXO1, FANCD2, FOXP1, GNL1, ITK, P2RX7, PPARGC1B, PPP3CB, PRDM1, PRKCA, SHH, STAT5B, TSC1, ZAP70, ZBTB16, ZBTB46, ZBTB7B, ZFPM1
Column: Table_4.XLSX-miR-2440-TGFBR2

Genes (26): ABL1, C6, C7, CLSTN1, CTNNBIP1, CYP26B1, ESRRA, GNL1, HAX1, IRF4, JAK3, LHCGR, LRRC17, LTF, LYN, MSH6, NFATC2, PIK3CD, PPARGC1B, PREX1, RFTN1, SATB1, STAT5B, TJP2, ZBTB46, ZEB1
Column: Table_4.XLSX-miR-2897-ZBTB16

Genes (12): CYLD, GLI2, IRF4, JAG2, NFATC2, PRDM1, PRDM16, RFTN1, STAT5B, SYK, TSC1, ZBTB16
Column: Table_4.XLSX-miR-3064-TGFBR2

Genes (18): ATAD5, ATP11C, C3, C6, CTNNBIP1, GNAS, HNRNPC, ITK, LRIF1, MSH6, POU4F1, PPARGC1B, PPP3CB, PRDM1, PTPRC, SATB1, SOCS5, TUBB
Column: Table_4.XLSX-miR-3533-DROSHA

Paper: PMC6262310
